Gene lists read by software from the paper's tables and supplementary files (Rummagene). Names were converted to human gene symbols, whatever the organism studied; row order is not kept.

Genes (8): ACTG1 ACTN2 ATP5F1A ENO1 HSPA8 MYH7 PKM TUBB
Column: v1.xml-Table_2-Symbol

Paper: PMC13677190
